Paper: PMC9656444
Source: Rummagene, which extracts columns of genes from supplementary tables. Genes are given as human symbols even where the study used another organism, and not in the table's order.

Column: jir-15-6137.nxml--Target_Products
Caption: analyzed by the 2-ΔΔCT method. The primers used in this experiment are listed in **Table 1**  Details of the Primer Sequences Used in the StudyGAPDHMUC2JAM-ACOX-2iNOSCRHCRHR1CRHR2NR3C1BDNFNPYmMCP4mMCP6
Genes (9): CRHR2, NPY, NR3C1, PTGS2, CRHR1, BDNF, GAPDH, MUC2, CRH
